Gene lists read by software from the paper's tables and supplementary files (Rummagene). Names were converted to human gene symbols, whatever the organism studied; row order is not kept.

Genes (21): CDK6, CDK2, GUSB, CDC25A, CCND1, CCNA1, CDK7, CCNB1, CDKN1B, CCNB2, CCND2, CDK4, CDKN2A, CCNA2, ATM, CCNE2, CDKN1A, CCNE1, CCNH, ATR, CCND3
Column: v1.xml-Table_3-Gene

Genes (21): HDAC4, CDKN2D, HDAC1, E2F3, TGFB2, GSK3B, HDAC6, E2F2, RB1, HDAC5, TGFB3, HDAC2, E2F4, E2F1, HDAC7, HDAC3, RAF1, CDKN2C, TGFB1, PPP2CA, HDAC9
Column: v1.xml-Table_3-Gene_1

Paper: PMC4177010
